Paper: PMC12097049
Gene lists read by software from the paper's tables and supplementary files (Rummagene). Names were converted to human gene symbols, whatever the organism studied; row order is not kept.

Column: jitc-13-5-s001.xlsx-S4-Unnamed_1
Genes (363): ACAN, ACE, ACP2, ACP6, ACY1, ADAMTSL1, ADGRB1, ADGRF5, ADH7, ADM, AFM, AFP, AGA, AGGF1, AHSG, AKT2, ALDH5A1, ALDH7A1, ANGPTL4, ANKRD63, AOC1, AOC2, APBB1IP, APCS, APOA2, APOD, APOF, APOL2, ARFGAP1, ARHGEF10, ARHGEF2, ARL8B, ARRDC5, ASAP2, ATP1B1, ATRN, B2M, B3GAT1, BASP1, BCAM, BCHE, BDH2, BMPER, BORCS5, BTD, BTN2A2, C14orf180, C1QL2, C1QTNF3, C9, CAPG, CCL25, CCL7, CCN1, CCN3, CCN4, CD14, CD300C, CD46, CD93, CDA, CDH15, CDH17, CDK5RAP3, CEP20, CES3, CFH, CFHR2, CFHR4, CFHR5, CFI, CFP, CHRDL2, CLSTN1, CLSTN3, CLTA, CNTN1, CNTN3, COL11A2, COL15A1, COPS2, CRH, CRLF1, CRTC3, CRYZL1, CSF1R, CSNK1A1L, CSNK1G2, CXCL10, CXCL13, CYP2C19, DCTPP1, DCUN1D3, DDOST, DDR1, DEFB112, DEPP1, DHX58, DLD, DLG3, DLL1, DLL4, DMKN, DYRK1A, EFCAB14, EMC4, ENTPD1, EPHA10, EPHB4, ESPN, EWSR1, FADD, FAM241B, FBLN7, FCGR3B, FGFBP1, FGFBP3, FGL1, FLRT2, FLRT3, FLT4, FMOD, FSTL1, FTL, GBP5, GCHFR, GEMIN7, GFRAL, GHR, GLTPD2, GOLM1, GPC5, GPD1, GPNMB, GRB14, GREM1, GSN, GSR, GSS, GTF2B, GZMA, GZMK, HAMP, HAPLN1, HAT1, HAUS1, HAVCR1, HBQ1, HGF, HPCAL1, HPX, HRG, HSPA1A, HSPA9, HTR7, HTRA1, IBSP, IDO1, IDS, IFNA8, IFNE, IGF2, IGFBP1, IGFBP3, IL12B, IL19, IL1RAP, IL6, ILF3, INHBC, INIP, INPP5E, ISG15, ITIH2, ITIH4, ITLN1, JAML, KCNAB2, KDM8, KIR2DS2, KLK3, KLKB1, KRT18, KRT19, KYNU, LAT, LBP, LECT2, LEP, LEPR, LILRA6, LILRB5, LIN7A, LMNB2, LOC102724197, LRATD2, LRFN3, LRIG1, LRRC15, LRRC75A, LYZ, MAD1L1, MAN1A2, MB, MBD1, MBD4, MCL1, MCTS1, MFAP2, MFAP3L, MFAP4, MGAT5, MMACHC, MMP13, MMP3, MPZ, MUC16, MVK, MYL6B, MZB1, NAAA, NAB2, NAGLU, NAP1L2, NCBP1, NELFA, NGF, NID1, NKIRAS1, NOMO2, NPFF, NQO1, NRG2, NTAN1, NXT1, OIT3, OTC, OTOR, PCDH10, PCDH17, PCYOX1, PCYT1A, PDCD6, PDE1B, PEAR1, PFDN5, PGLYRP2, PHF11, PHOSPHO2, PHYH, PI3, PKD2, PLA1A, PLA2G2A, PLCD1, PLTP, PLXDC1, PMP2, PON2, POP7, POR, POSTN, PPP2R5D, PRKCG, PRKCSH, PROC, PRSS22, PRSS27, PSMD7, PTGR2, PTPN9, PUF60, RAB3A, RAET1L, RAP1GAP, RBBP4, RBBP5, RBFOX1, RBFOX2, RBL2, RBM23, RBM39, RBP4, RCSD1, RFX5, RGS21, RGS7, RNASET2, RNF122, RNF146, RPN1, RPS6KB2, RSPO4, SAA1, SAA4, SAR1B, SARS1, SCGB2A1, SELE, SEMA4A, SEMA4D, SEMA5B, SEPTIN6, SERPINA1, SERPINA4, SERPINA6, SERPINA7, SERPINA9, SERPINB5, SERPINF2, SFN, SGK1, SGSH, SIRT2, SKP2, SMOC2, SNCG, SNRPB2, SOCS3, SPATA46, SPINT1, SPOCK3, SPON2, SPP1, SRSF6, SRSF7, STARD7, STC1, TBCA, TCEAL2, TFPI2, TGFBI, TIMP1, TMX3, TNC, TNFAIP6, TNFSF14, TP53, TPPP2, TRA2B, TRAPPC3, TRIM5, TSEN15, TXLNA, TXNDC5, TXNL4A, UBE2J1, UBE2L6, UBE2R2, UBL3, USF2, VAT1, VCX, VEGFA, VMAC, VTN, VWA1, VWA2, WDR5, WFIKKN2, WWOX, XPNPEP3, YBX1

Column: jitc-13-5-s006.xlsx-S9-Unnamed_6
Genes (29): ALDH2, ANTXR2, CLSTN3, COL3A1, DDR1, EPHA10, EPHB4, GOLM1, HAVCR1, INHBA, LMNB2, LRATD2, MAP2K4, MRC1, OIT3, POR, POSTN, PRSS22, PUF60, RBFOX2, RGS21, RPN1, RPS6KA1, SCLY, SPINT1, SRSF7, THBS2, TMEM132A, TRA2B

Column: jitc-13-5-s007.xlsx-S10-Unnamed_4
Genes (108): ACP2, ADAMTSL1, AFM, AGGF1, AKT2, ALDH7A1, ANKRD63, APBB1IP, APOF, ARHGEF2, ATRN, B2M, BASP1, BDH2, BTD, C9, CAPG, CCL25, CCL7, CCN4, CFHR5, CFP, CHRDL2, CNTN3, CRH, CRTC3, CSNK1G2, CXCL10, CXCL13, CYP2C19, DCTPP1, DDR1, DLD, DLG3, ENTPD1, EPHA10, EPHB4, EWSR1, FCGR3B, FGL1, FLRT2, FMOD, GCHFR, GHR, GOLM1, GPNMB, GTF2B, HAT1, HAVCR1, HTRA1, IDS, IGFBP1, IL19, IL6, ILF3, ISG15, ITIH4, KDM8, LBP, LECT2, LEP, LILRA6, LIN7A, LMNB2, LRIG1, LRRC15, LRRC75A, MBD1, MFAP3L, MUC16, NAGLU, NAP1L2, OIT3, OTOR, PGLYRP2, PKD2, PLCD1, PLXDC1, PON2, POR, PPP2R5D, PRKCSH, PRSS22, PRSS27, PUF60, RAET1L, RBBP5, RBFOX2, RBM39, RNF146, RSPO4, SERPINA1, SERPINF2, SFN, SGK1, SIRT2, SMOC2, SNCG, SPINT1, SPON2, SPP1, SRSF7, TFPI2, TIMP1, TMX3, TP53, WDR5, YBX1

Column: jitc-13-5-s009.xlsx-S12-Table_S12_Therapeutic_targeting_of_the_RAPs_RAP_count_inludes_information_on_the_number_of_iterations_that_the_protein_was_selected_as_a_RAP
Genes (60): ACE, ADH7, ADM, AKT2, ALDH5A1, APOA2, APOD, ATP1B1, B2M, BCHE, CCL7, CCN1, CDA, CDH17, CFHR4, COL11A2, COL15A1, CRH, CSF1R, DDR1, DLL4, DYRK1A, ENTPD1, EPHA10, EPHB4, FLT4, GHR, GPNMB, GSR, HAVCR1, HGF, HSPA1A, HTR7, IDO1, IDS, IGF2, IL12B, IL1RAP, IL6, KLK3, KLKB1, LEPR, LRRC15, MMP13, MMP3, MUC16, PCYT1A, PEAR1, PI3, PKD2, PLA2G2A, SELE, SEMA4D, SERPINA1, SERPINA6, SERPINF2, SFN, TNC, TP53, VEGFA
